Source: Rummagene, which extracts columns of genes from supplementary tables. Genes are given as human symbols even where the study used another organism, and not in the table's order.

Genes (1255): AARS1, ABCE1, ABI1, ABI2, ABRACL, ACAD9, ACAT1, ACAT2, ACIN1, ACLY, ACO2, ACOT1, ACP1, ACTB, ACTL6A, ACTN1, ACTN4, ACTR2, ACTR3, ADAMTS2, ADAR, ADH5, ADK, ADPRS, ADRM1, ADSS2, AHCY, AHSG, AIFM1, AIMP1, AIMP2, AIP, AK1, AK2, AKR1B1, AKR7A2, AKT1S1, ALB, ALDH7A1, ALDOA, ANAPC16, ANP32A, ANP32B, ANP32E, ANXA1, ANXA11, ANXA2, ANXA4, ANXA5, ANXA6, ANXA7, AP2B1, AP3D1, APEH, APEX1, API5, APOA2, APRT, ARCN1, ARF4, ARFGAP1, ARG1, ARHGDIA, ARL2BP, ARL3, ARL6IP1, ARL6IP4, ARPC2, ARPC3, ATG4B, ATIC, ATOX1, ATP1A1, ATP2A2, ATP2B1, ATP5F1C, ATP5PD, ATP5PO, ATP6V0D1, ATP6V1B2, ATP6V1C1, ATP6V1G1, ATXN2, ATXN2L, AVEN, BAG2, BAIAP2, BANF1, BCCIP, BCL10, BCLAF1, BLVRB, BOLA3, BOP1, BPNT1, BRK1, BSG, BTF3, BUB3, BUD31, BZW1, C1QBP, C1orf35, C9orf78, CACYBP, CAD, CALR, CAND1, CANX, CAP1, CAPNS1, CAPZA1, CAPZB, CASP3, CASP6, CAST, CAT, CBFB, CBR3, CBX1, CBX5, CBX8, CCDC50, CCDC86, CCDC88C, CCDC97, CCS, CCT2, CCT3, CCT4, CCT5, CCT6A, CCT7, CCT8, CDC123, CDC34, CDC37, CDC42, CDC50A, CDC5L, CDK11B, CELF1, CENPV, CFL1, CFL2, CGGBP1, CHAF1A, CHCHD1, CHERP, CHLSN, CHMP5, CHORDC1, CHRAC1, CIAO2B, CIAPIN1, CISD2, CKAP5, CKB, CLIC1, CLIC4, CLNS1A, CLTA, CLTB, CLTC, CNBP, CNN1, CNN2, CNN3, CNOT12, CNP, CNPY2, COL11A1, COL3A1, COMMD3, COMMD6, COPA, COPB1, COPE, COPG1, COPS4, COPS6, COQ9, CORO1B, CORO1C, COX5A, COX5B, COX6B1, CPNE3, CPOX, CPSF6, CRIP2, CRK, CRKL, CRYZ, CS, CSDE1, CSE1L, CSNK1G3, CSNK2A2, CSNK2B, CSTF2, CTBP1, CTPS1, CTSB, CTSC, CTSD, CTTN, CUTA, CWC27, CYC1, CZIB, DAP3, DAXX, DAZAP1, DBN1, DBNL, DCPS, DCTD, DCTN3, DCTN5, DCTPP1, DCUN1D1, DDAH1, DDAH2, DDT, DDX1, DDX17, DDX18, DDX19A, DDX21, DDX23, DDX39A, DDX39B, DDX3X, DDX5, DEK, DENR, DFFA, DHX30, DHX9, DIS3, DLAT, DLG1, DNAJA1, DNAJA2, DNAJB1, DNAJB4, DNAJC2, DNAJC7, DNAJC9, DNM1L, DNM2, DOHH, DPYSL2, DSP, DSTN, DUOX2, DUSP11, DUSP19, DUSP3, DUT, DYNC1H1, DYNLL1, DYNLL2, DYNLT1, EBNA1BP2, ECH1, ECHS1, ECI2, EDC3, EEF1A1, EEF1A2, EEF1B2, EEF1D, EEF2, EFHD2, EFTUD2, EIF1, EIF1AD, EIF1B, EIF2B1, EIF2S1, EIF2S2, EIF2S3, EIF3B, EIF3C, EIF3D, EIF3F, EIF3G, EIF3I, EIF3J, EIF3K, EIF3L, EIF3M, EIF4A1, EIF4A2, EIF4B, EIF4E, EIF4G1, EIF4H, EIF5, EIF5A, EIF6, ELOF1, ENAH, ENDOG, ENO1, ENO3, ENY2, EPRS1, ERH, ERI1, ERO1A, ERP29, ERP44, ESD, ESF1, ETF1, ETFA, ETFB, ETHE1, EWSR1, EXOSC1, EXOSC3, EXOSC4, EXOSC5, EXOSC6, EXOSC8, EZR, FABP5, FADD, FAHD1, FAHD2A, FARSB, FASN, FBL, FBXO2, FDPS, FDX1, FDX2, FDXR, FEN1, FERMT2, FH, FHL3, FIP1L1, FIS1, FKBP10, FKBP14, FKBP1A, FKBP2, FKBP3, FKBP4, FKBP9, FLNA, FLNB, FLNC, FRG1, FSCN1, FTH1, FTSJ3, FUBP1, FUBP3, FUS, FYRD1, G3BP1, G3BP2, GADD45GIP1, GALK1, GAMT, GAPDH, GAR1, GART, GATAD2B, GBA1, GCLM, GCSH, GDI1, GDI2, GEMIN2, GET3, GGCT, GINS3, GIT2, GLO1, GLOD4, GLRX2, GLRX5, GLUD1, GMPS, GNAI2, GNB1, GNB2, GNL1, GNL3, GNPNAT1, GOT2, GPATCH4, GPHN, GPI, GPR19, GPX8, GRB2, GRHPR, GRPEL1, GRPEL2, GRSF1, GRWD1, GSKIP, GSPT1, GSR, GSS, GSTM2, GSTM4, GSTO1, GSTP1, GTF2E2, GTF2F2, GTF2I, GUK1, HADHA, HAGH, HAPLN1, HARS1, HAT1, HAUS7, HBB, HCCS, HCFC1, HDAC2, HDGF, HEBP1, HGF, HGS, HIBADH, HINT1, HINT2, HLA-B, HMBS, HMGB1, HMGB2, HMGB3, HMOX2, HNRNPA0, HNRNPA1, HNRNPA2B1, HNRNPA3, HNRNPAB, HNRNPD, HNRNPF, HNRNPH1, HNRNPH2, HNRNPK, HNRNPL, HNRNPM, HNRNPR, HNRNPU, HNRNPUL1, HNRNPUL2, HP, HSD17B10, HSDL2, HSP90AA1, HSP90AB1, HSP90B1, HSPA14, HSPA4, HSPA4L, HSPA5, HSPA8, HSPA9, HSPBP1, HSPD1, HSPH1, HYOU1, IARS1, IARS2, IDH1, IDH3A, IDH3B, IDH3G, IGF2BP1, IGF2BP2, IGF2BP3, IGLL5, ILF3, ILKAP, IMPA1, IMPDH1, IMPDH2, IPO5, IPO8, IRF2BP1, IRF2BP2, IRF2BPL, ISCA2, ISCU, ISOC2, ISYNA1, ITPA, IWS1, JUP, KHSRP, KIF5A, KIF5B, KLC1, KPNA2, KPNA4, KPNA6, KPNB1, KPRP, KRI1, KRT1, KRT10, KRT14, KRT2, KRT5, KRT6B, LACTB2, LAP3, LARP4, LARP4B, LDHA, LDHB, LETM1, LGALS1, LGALSL, LGMN, LIN28A, LIN28B, LIN7C, LMAN2, LMNA, LMNB1, LPP, LRPPRC, LRRC47, LRRC59, LRRFIP1, LSM14A, LSM2, LSM4, LSM7, LTA4H, LTF, LUC7L, LUC7L2, LUC7L3, LYAR, LYPLA1, LYPLA2, LYRM7, MACROH2A1, MAEA, MAGEB2, MAP1A, MAP1B, MAP2K2, MAP4, MAP7D1, MAPK1, MAPRE1, MAT2B, MATR3, MAZ, MBNL1, MCM2, MCM3, MCM4, MCM5, MCM6, MCMBP, MCTS1, MDH1, MDH2, ME2, MECP2, MEMO1, METAP1, METAP2, MGMT, MID1IP1, MIF, MINPP1, MIX23, MLEC, MNAT1, MPHOSPH10, MPI, MPST, MPZL1, MRPL1, MRPL10, MRPL11, MRPL14, MRPL15, MRPL17, MRPL2, MRPL21, MRPL24, MRPL32, MRPL33, MRPL42, MRPL43, MRPL44, MRPL46, MRPL47, MRPL50, MRPS12, MRPS16, MRPS17, MRPS18A, MRPS18C, MRPS27, MRPS28, MRPS5, MRPS7, MRPS9, MRRF, MSH2, MSN, MSRB3, MTAP, MTCH2, MTHFD1, MTHFD2, MTHFS, MTIF3, MTX2, MYG1, MYH10, MYH9, MYL6, MYL9, MYO1C, NAA50, NAMPT, NANS, NAP1L1, NAP1L4, NAPA, NAPG, NASP, NCBP2, NCOA5, NDUFA2, NDUFA5, NDUFA7, NDUFA8, NDUFAB1, NDUFB10, NDUFB9, NDUFS1, NDUFS2, NDUFS5, NDUFS6, NDUFS8, NDUFV2, NECAP1, NEFH, NES, NEXN, NFATC2IP, NFKB1, NFU1, NFYB, NHP2, NIF3L1, NIT2, NKAP, NLN, NME1, NONO, NOP10, NOP56, NOP58, NOSIP, NPC2, NPEPPS, NPLOC4, NPM1, NPM3, NR2C2AP, NRAS, NSA2, NSUN2, NTMT1, NUBP1, NUBP2, NUCLEOLIN, NUDC, NUDCD2, NUDT2, NUDT4, NUDT5, NUFIP2, NUP50, NUP62, NUP93, NUP98, NUTF2, OCIAD1, OLA1, OTUB1, OVCA2, OXCT1, P4HA1, P4HB, PA2G4, PABPC3, PABPC4, PABPN1, PAF1, PAFAH1B1, PAFAH1B2, PAFAH1B3, PAICS, PAIP1, PAK1, PALD1, PARK7, PARP1, PBK, PCBD2, PCBP1, PCBP2, PCBP3, PCCB, PCMT1, PCNA, PCYT1A, PDCD11, PDCD6IP, PDCL3, PDHA1, PDHB, PDIA3, PDIA4, PEBP1, PES1, PEX19, PFAS, PFDN5, PFKM, PFKP, PFN1, PFN2, PGD, PGK1, PGLS, PGP, PGRMC1, PHAX, PHB1, PHC2, PHF5A, PHF6, PHGDH, PHPT1, PIH1D1, PIN1, PINX1, PITPNB, PITRM1, PKHD1L1, PKM, PLBD2, PLEC, PLIN2, PLIN3, PLS3, PM20D2, PMM2, PMPCA, PMPCB, PMVK, PNP, PNPO, POLDIP3, POLR1D, POLR1H, POLR2C, POLR2E, POLR2G, POLR2I, POTEF, POTEJ, PPA1, PPCDC, PPHLN1, PPIA, PPIB, PPID, PPIE, PPIF, PPIG, PPIH, PPIL1, PPM1G, PPP1CA, PPP1CB, PPP1R14A, PPP1R14B, PPP2CA, PPP2CB, PPP2R1A, PPP2R1B, PPP3R1, PPP4R2, PPP5C, PPP6C, PPT1, PQBP1, PRDX1, PRDX2, PRDX3, PRDX4, PRDX5, PRDX6, PRKAR1A, PRKCSH, PRKDC, PRKRA, PRMT1, PRP4K, PRPF19, PRPF3, PRPF4, PRPS1, PRRC2C, PSAT1, PSIP1, PSMA1, PSMA4, PSMA5, PSMA6, PSMA7, PSMB1, PSMB2, PSMB5, PSMB6, PSMB7, PSMC1, PSMC2, PSMC3, PSMC4, PSMC5, PSMC6, PSMD11, PSMD12, PSMD13, PSMD4, PSMD7, PSMD9, PSME1, PSME2, PSME3, PSME3IP1, PSPC1, PSPH, PTBP1, PTGES3, PTP4A2, PTRH1, PTRH2, PTRHD1, PUF60, PURB, PWP1, PYCR2, PZP, QKI, QPRT, RAB18, RAB21, RAB2A, RAB35, RAB7A, RAC1, RAD21, RAD23A, RAD23B, RAE1, RAN, RANBP1, RANBP2, RANGAP1, RAP1B, RAP1GDS1, RARS1, RBBP4, RBBP7, RBFA, RBM17, RBM25, RBM26, RBM27, RBM38, RBM39, RBM4, RBM4B, RBMXL1, RBX1, RCC1, RCC2, RDH10, RDH11, RDX, REEP5, REXO2, RFC4, RHOA, RHOC, RHOQ, RING1, RNASEH2A, RNF114, RNF126, RNF2, RNH1, RNPEP, RO60, RP9, RPA2, RPA3, RPAP3, RPE, RPL10, RPL10A, RPL11, RPL12, RPL13A, RPL14, RPL17, RPL18, RPL18A, RPL22, RPL23, RPL24, RPL27A, RPL28, RPL3, RPL30, RPL32, RPL36, RPL36AL, RPL37A, RPL4, RPL5, RPL6, RPL7, RPL7A, RPL7L1, RPL8, RPL9, RPLP0, RPLP1, RPP25L, RPP30, RPRD1B, RPS11, RPS12, RPS14, RPS15A, RPS2, RPS20, RPS21, RPS23, RPS27A, RPS27L, RPS28, RPS29, RPS3, RPS3A, RPS4X, RPS5, RPS6, RPS8, RPSA, RRP1, RRP15, RRP36, RRS1, RSL1D1, RSRC2, RUVBL1, RUVBL2, S100A11, S100A8, SAE1, SAFB, SAFB2, SAMD1, SAMM50, SAP18, SAP30, SAR1A, SART1, SBDS, SCAF1, SCAF11, SCFD1, SCP2, SCRN1, SDF2L1, SDHA, SDHB, SEC13, SEC62, SEPHS1, SERBP1, SERPINB12, SERPINF2, SF3A1, SF3A2, SF3A3, SF3B1, SF3B3, SF3B5, SFPQ, SGTA, SH3BGRL3, SH3GL1, SH3GLB2, SHC1, SHMT2, SKIC8, SKP1, SLC25A10, SLC25A3, SLC25A5, SLC25A6, SLIRP, SMARCA5, SMNDC1, SMS, SNAP23, SND1, SNRNP40, SNRNP70, SNRPA1, SNRPB, SNRPC, SNRPD2, SNRPD3, SNRPF, SNW1, SNX3, SNX5, SNX6, SOD1, SOD2, SORD, SPAG7, SPIN1, SPINDOC, SREK1, SRI, SRP19, SRP68, SRPRB, SRRM1, SRRM2, SRRT, SRSF1, SRSF11, SRSF3, SRSF4, SRSF5, SRSF6, SRSF7, SRSF9, SRXN1, SSB, SSRP1, SSU72, ST13, STAU1, STAU2, STEEP1, STIP1, STOML2, STRAP, STUB1, STX12, STX7, STXBP5, SUCLG1, SUCLG2, SUGT1, SUPT16H, SYNCRIP, TACO1, TADA3, TAF10, TAF15, TAGLN, TAGLN2, TALDO1, TARDBP, TARS1, TATDN1, TBCA, TBCB, TBCE, TBL1XR1, TCEA1, TCP1, TES, TFAP2A, THOC2, THOC3, THOC7, THOP1, THYN1, TIA1, TIAL1, TIMM8A, TIPRL, TJAP1, TKT, TMA16, TMED4, TMED5, TMOD3, TMPO, TMX1, TNPO1, TOMM34, TOMM40, TOP1, TP53I3, TPI1, TPM4, TPRKB, TPT1, TRA2A, TRA2B, TRAFD1, TRAP1, TRAPPC3, TRAPPC6B, TRMT1, TRMT10C, TRMT112, TRUB1, TSEN34, TSFM, TSLIG2, TSLIG3B, TSSC4, TTC1, TTLL12, TUBA1C, TUBA4A, TUBB1, TUBB2A, TUBB3, TUBB4A, TUBB6, TUBG1, TUFM, TXLNA, TXN, TXNDC17, TXNDC5, TXNDC9, TXNL1, TXNL4A, TXNRD1, U2AF2, UBA1, UBA2, UBA3, UBAP1, UBAP2L, UBE2A, UBE2D1, UBE2D3, UBE2E1, UBE2E2, UBE2G1, UBE2I, UBE2K, UBE2L3, UBE2M, UBE2N, UBE2V2, UBE2Z, UBL4A, UBL5, UBQLN4, UBTF, UCHL1, UCHL3, UFC1, UGDH, UPF3B, UQCRC1, UQCRH, UROD, USP14, VAPB, VASP, VAT1, VBP1, VCL, VCP, VDAC1, VDAC2, VDAC3, VIM, VPS28, VPS4A, VTA1, WARS1, WASF3, WBP2, WDR1, WDR33, WDR55, WNK1, WTAP, XPNPEP1, XPO1, XRCC5, YARS1, YARS2, YJU2, YME1L1, YRDC, YTHDF2, YWHAB, YWHAE, YWHAG, YWHAH, YWHAQ, YWHAZ, YY1, ZC3H13, ZC3H14, ZC3H15, ZC3HAV1L, ZCCHC8, ZFAND1, ZFP36L1, ZGPAT, ZNF207, ZNF326, ZNF346, ZNF579, ZNF595, ZNF787, ZNRD2, ZRANB2
Column: mmc2.xlsx-global_results-Gene_Symbol
Caption: Multimedia component 2

Genes (105): AAMP, ACP1, ACTB, AK2, ATOX1, BANF1, CANX, CFL1, CIAPIN1, CNBP, CTSC, DLD, DNAJA1, DNAJA2, DNAJB1, DNAJB11, DSG1, DSTN, ECHS1, EEF1A1, EIF3I, EIF5, EIF6, ENO1, EPRS1, ERH, ESD, EWSR1, FABP5, FASN, FUS, GAPDH, GAR1, GCLM, GMPS, HCCS, HCFC1, HGF, HNRNPA3, HNRNPH1, HNRNPK, HNRNPL, HSPA4, IDH3B, IGF2BP1, LUC7L2, MATR3, MDH2, METAP1, MRPS18A, NAA50, NAP1L1, NDUFB10, NDUFS6, NOSIP, NPC2, P4HB, PA2G4, PARK7, PCNA, PDIA3, PGK1, PHF5A, PHGDH, PHPT1, POLDIP3, PPA1, PPID, PPIH, PPT1, PRDX1, PSMA4, PSME1, RAN, RNF114, RPL10A, RPL11, RPL12, RPL34, RPL36AL, RPL8, RPS11, RPS12, RPS27A, RPS8, SRI, SRSF3, SRSF7, SSRP1, STIP1, SUCLG1, TAF15, TATDN1, TCEA1, TFPI2, TXN, TXN2, TXNDC17, TXNDC5, UBA2, UBE2D3, VCP, VKORC1, YWHAE, ZNRD2
Column: mmc4.xlsx-global_results-Gene_Symbol
Caption: Multimedia component 4

Genes (18): AAMP, ACTB, BANF1, CIAPIN1, CNBP, DNAJB1, DSTN, FABP5, HNRNPA3, NAA50, NPC2, PPT1, SSRP1, SUCLG1, TFPI2, TXN, TXN2, TXNDC17
Column: mmc4.xlsx-pvalue_0_05_Z-score_1-Gene_Symbol
Caption: Multimedia component 4

Genes (232): ACLY, ACTB, ACTN1, ADAR, AHCY, AK2, ALB, ANP32A, ANXA2, AP2B1, APRT, ARG1, ATIC, ATP2A2, BLVRB, BPNT1, BSG, CAD, CAP1, CAT, CBFB, CBX1, CBX3, CCT7, CD46, CENPA, CENPE, CHMP3, CIAPIN1, CKB, CLIC1, CLIC4, CLTC, CNN2, CNP, COPS4, COX6B1, CPSF6, CRKL, CRYZ, CS, CSNK2A2, CSTF2, CTSD, CZIB, DAG1, DAZAP1, DCPS, DDX1, DDX21, DDX3X, DDX5, DFFA, DNAJA1, EDC3, EEF1A2, EIF4A1, EIF5A, ERI1, ESD, ETFA, EXOSC4, FABP5, FASN, FBXO2, FH, FKBP2, FKBP4, FLNA, FUBP1, GAPDH, GARS1, GART, GMPS, GOT2, GSKIP, GSR, GSTM2, GTF2F2, H3-3B, H3C1, H3C8, HADHA, HCFC1, HDGFL2, HGF, HGS, HIBADH, HINT2, HLA-DRA, HNRNPD, HNRNPL, HP, HSD17B10, HSP90AA1, HSPA8, IDH1, IDH3B, IGF2BP1, IGF2BP3, IRF2BPL, ITGB2, KIF11, KPNA4, KPNA6, KRT14, KRT5, LDHA, LDHB, LGALS1, LIN28B, LTA4H, LTF, LYPLA2, MACROH2A1, MANF, MAPRE1, MAT2B, MBNL1, METAP2, MRE11, MRPL17, MSH2, MTPN, MYH9, MYO1C, NAA50, NDUFA8, NDUFV2, NFATC2IP, NFYB, NME1, NPC2, NUDT5, NUP50, OGT, P4HB, PA2G4, PABPN1, PAFAH1B2, PARP1, PCBP1, PCBP2, PCNA, PDIA3, PES1, PFN1, PGAM1, PLS3, PNP, PPIA, PPIF, PPIL1, PPP2R1A, PQBP1, PRDX3, PSAP, PSMA4, PSMA5, PSMB5, PSMC5, PSMD11, PSMD12, QKI, QPRT, RAC1, RAE1, RANBP1, RANGAP1, RAP1B, RARS1, RBBP4, RBM14, RBM25, RBM39, RBM4B, RPA3, RPL27A, RPL30, RPL8, RPLP1, RPS5, RPSA, RUNX1, RUVBL1, S100A8, SF3A3, SF3B1, SGTA, SH3BGRL3, SHMT2, SKP1, SNRPB, SNRPF, SPOUT1, SRP9, SRSF1, SSRP1, SSU72, STIP1, TAGLN2, TARS1, TBCA, TIA1, TIAL1, TIPRL, TPI1, TPM1, TPT1, TRA2B, TRAPPC3, TSFM, TXNDC5, TXNL4A, U2AF1, U2AF2, UBE2D3, UBE2I, UBE2K, UBE2L3, UCHL1, USP14, VASP, VCP, WDR33, XPNPEP1, XPO1, YWHAG, YWHAH, YWHAQ, YWHAZ, ZCCHC8
Column: mmc5.xlsx-background-Gene_Name; mmc5.xlsx-disulfide-Unnamed_7; mmc5.xlsx-metal_binding-Background_list; mmc5.xlsx-catalytic-Background_list; mmc5.xlsx-PTM-Background_list; and 1 more
Caption: Multimedia component 5

Genes (651): AAMDC, AARS1, ABCD3, ABCE1, ABCF1, ABCF2, ACADVL, ACBD3, ACLY, ACSL3, ACTBL2, ACTR2, ADAM9, ADAR, ADD1, ADH5, AFG3L2, AHNAK, AHSG, AIFM1, AKAP17A, AKAP9, ALDH16A1, ALDH18A1, ALDH7A1, ALDH9A1, AMPD2, AMY1A, AP1M1, AP2M1, APMAP, APOA2, APOD, ARF6, ARFGAP2, ARFGAP3, ARHGAP1, ARHGEF2, ARID3B, ARL1, ARL6IP5, ARPC1B, ASH2L, ASNS, ATL3, ATP2A2, ATP2B1, ATP6V1A, BAZ1B, BET1L, BID, BLOC1S3, BOLA1, BOP1, BPNT2, BRIX1, BZW2, C11orf98, C1orf35, CALM1, CAND1, CAP2, CARHSP1, CARM1, CASP3, CCDC22, CCDC86, CCT6B, CD81, CD99L2, CDC73, CDCA8, CDK5, CDSN, CDV3, CEBPZ, CEP85, CETN2, CGN, CHCHD1, CHCHD4, CHD1L, CHD4, CHMP4A, CHMP6, CHTOP, CIAO2B, CIP2A, CIRBP, CKAP5, CKS1B, CLIP1, CLTC, CLU, CLUH, CMC1, CNOT3, CNPY3, CNPY4, COA6, COA7, COL1A1, COL6A3, COMMD3, COPA, COPB1, COPG1, COPS2, COPS3, COPS6, COQ7, CORO1B, CORO7, COX20, COX6B1, CPNE3, CPSF6, CREB1, CRELD2, CRTC2, CSNK1A1, CSTF3, CTNND1, CTPS1, CTSB, CTSV, CUL2, CUL4B, DCAF13, DCAF7, DCD, DCTPP1, DCUN1D5, DDB1, DDX18, DDX20, DDX21, DDX24, DDX27, DDX47, DDX56, DDX6, DEGS1, DHPS, DHX15, DHX30, DHX9, DIMT1, DKC1, DNAJB2, DNAJB4, DNAJC10, DNM1L, DNM2, DNMT1, DNPH1, DPP3, DPY30, DRAP1, DRG1, DYNC1H1, DYNC1LI1, ECPAS, EDC4, EDF1, EEA1, EEF1G, EEF2, EFTUD2, EIF2A, EIF2B3, EIF2D, EIF2S3, EIF3A, EIF3B, EIF3C, EIF3D, EIF4G1, EIF4G2, EIF5B, ELAC2, ENY2, EPB41, EPB41L2, EPHA7, EPHX1, EPPK1, EPRS1, ERH, ERO1A, ESF1, ETF1, EWSR1, EXOC7, EXOSC10, EXOSC9, F2, F5, FADD, FAM177A1, FARSB, FASN, FASTKD2, FDX2, FKBP8, FLII, FNDC3A, FTSJ3, G6PD, GALE, GALNT2, GANAB, GBA1, GCLC, GCLM, GFM1, GFPT1, GID8, GIGYF2, GLG1, GLS, GLYR1, GNA11, GNL2, GOLPH3L, GPALPP1, GPC4, GSKIP, GSR, GSTM2, GTF2H5, GTF2I, GTPBP4, H2AC14, H2BC21, H3C15, HADHA, HAL, HBD, HDAC1, HDLBP, HEATR1, HGF, HK1, HMGB1, HMGB3, HMGN5, HOXB9, HPX, HRNR, HSD17B4, HSP90AA1, HSP90AB1, HSPA13, HSPA2, HSPA4, HSPA4L, HSPH1, HTRA2, HUWE1, HYPK, IARS1, IARS2, IDH3G, IKBIP, IMMT, INIP, IPO4, IPO7, IRF2BPL, ISCA2, IVL, JAM3, JUND, JUP, KARS1, KCMF1, KIAA1191, KIF21A, KIF5B, KLK7, KPNA4, KRT1, KRT10, KRT18, KRT2, KRT31, KRT36, KRT4, KRT74, KRT80, KRT82, KRT85, KRT86, KRT9, KTN1, LAMB2, LAP3, LARP1, LARS1, LBR, LGALS3, LIG1, LMAN1, LONP1, LRPPRC, LRRC40, LRWD1, LSM4, LSM5, LSM8, LUC7L, LYRM7, MACF1, MACROH2A2, MAD2L1, MAGED2, MALSU1, MANF, MAP2K3, MCM2, MCM5, MCM6, MCM7, MCRIP1, ME1, ME2, MEAF6, MED10, MED4, MGST1, MIA3, MIX23, MLLT1, MMACHC, MOGS, MPP2, MRFAP1, MRPL1, MRPL42, MRPL52, MRPL54, MRPS34, MRTO4, MSH2, MSH6, MSN, MSTO1, MTA2, MTCH2, MTREX, MXRA8, MYBBP1A, MYCBP, MYH9, MYO1C, NAA15, NAA25, NAA30, NAGA, NARS1, NAT10, NCAPD2, NCAPG, NCCRP1, NCKAP1, NDUFA2, NDUFA7, NDUFA8, NDUFB7, NDUFS1, NDUFS2, NDUFS4, NDUFS5, NDUFS6, NDUFV1, NECTIN2, NEDD8, NENF, NIBAN1, NIF3L1, NMT1, NOC2L, NOC3L, NOL12, NOMO2, NOP10, NOP14, NOP2, NOP56, NOP58, NPC2, NPEPPS, NPLOC4, NPTN, NRDC, NSUN5, NT5DC1, NUDT15, NUMA1, NUP133, NUP188, NUP37, NUP88, NUP93, NUSAP1, OGA, OGDH, OGFR, OPA1, ORC3, OS9, OSBP, OSTN, OVCA2, PAFAH1B1, PAICS, PAM16, PARD3, PARP1, PCOLCE, PDCD11, PDCD4, PDCD5, PDE12, PDF, PDS5A, PER3, PES1, PFAS, PFDN1, PFDN6, PFKM, PGD, PGM1, PHF3, PHKA1, PICALM, PITRM1, PITX2, PKN1, PKP1, PLAA, PLP2, PLS1, POLR2A, POLR2B, POLR2C, POLR2G, POLR3K, POP1, POR, PPAN, PPM1F, PPP1CC, PPP1R14B, PPP2R5C, PPP5C, PPP6R3, PRKDC, PRMT1, PRMT5, PRPF18, PRPF31, PRPF6, PRPF8, PRPS2, PRXL2A, PSMD1, PSMD2, PTGR2, PUM1, PUM3, PUS1, PYGB, PYGL, QDPR, RAB10, RAB13, RAB21, RAB35, RAB3GAP1, RABEP1, RAMAC, RARS1, RBM19, RBMXL1, RCC2, RDH10, RDH11, RECQL, RFC1, RFC2, RHOC, RNMT, RNPS1, RO60, ROBO1, RP9, RPA1, RPAP1, RPN1, RPN2, RPP38, RPRD2, RPS29, RPS9, RRM1, RRM2, RRP12, RRP1B, RSL1D1, RSRC2, RWDD4, RYBP, SAMHD1, SAR1B, SCAF4, SCCPDH, SCPEP1, SDF2L1, SDHA, SEC23IP, SEMG1, SEMG2, SERPINB12, SERPINB5, SF3B1, SF3B3, SF3B5, SGTA, SH3GLB2, SKIC3, SLC25A10, SLC25A13, SLC25A3, SLC2A3, SLC3A2, SLC7A5, SLK, SMARCA5, SMC2, SMCHD1, SNAPIN, SND1, SNF8, SNRNP200, SNRNP27, SNRPA, SNRPF, SNX27, SORD, SOWAHB, SPCS3, SPTBN1, SQSTM1, SRPK1, SRPK2, SRXN1, SSNA1, SSR3, SSU72, STAT1, STK39, STT3B, SUPT16H, SUPT4H1, SURF4, TAB2, TES, TFPI2, TFRC, TGM1, TIA1, TIMCC, TIMM10, TIMM13, TIMM8A, TIMM8B, TIMM9, TIPRL, TKT, TLN1, TMED2, TMEM214, TMEM41B, TMEM43, TNPO1, TOP1, TOP2A, TOP2B, TP53BP1, TPM4, TPP2, TPR, TRIM25, TRNT1, TSG101, TSR1, TSSC4, TTC9C, TUBB2B, TWF2, TXNL1, U2SURP, UAP1, UBA1, UBA2, UBA6, UBE2D1, UBE2T, UBL5, UBR4, UBXN4, UGGT1, UPF3B, UQCC2, UQCRH, USO1, USP15, USP24, USP39, USP5, UTP14A, UTP3, UXT, VARS1, VDAC3, VMA22, VPS35, VTI1A, WARS2, WASF1, WDR1, WDR12, WDR3, WDR36, WDR75, XPNPEP1, XPO1, XPOT, XRCC5, XRN2, YME1L1, YTHDC1, ZC3HAV1, ZNF207, ZNF24, ZNF598, ZNF638, ZW10
Column: mmc1.xlsx-pvalue_0_05_zscore_1-Gene
Caption: Multimedia component 1

Genes (82): ACO1, ACSL4, AFG2B, AP2A2, AQR, ARHGEF11, ARL8A, ATP1A2, CAPN2, CDC40, CLCC1, CLEC3B, CNOT1, CP, CPSF2, CPT2, CTPS2, CTR9, CUL5, DCTN1, DDX52, DICER1, DIDO1, EMC1, EP400, FHL2, GSTT1, GTF3C2, GTF3C4, HEATR3, INTS4, KDM1A, KPNA1, LARP1B, LEMD2, LPCAT1, MAPRE2, MAPRE3, MMS19, MORF4L1, MRC2, MTA1, NHLRC2, NOL6, NUDT16L1, NUP155, OGFOD1, OGT, PANK4, PIP4K2B, POLD1, POLR1A, PPP2R2D, PPP4R1, PRMT3, PRRC2B, RAB3GAP2, RAB8B, RABGAP1L, RANBP10, RBBP6, RBM23, RCL1, RINT1, RTKN, SALL4, SART3, SEC24C, SENP3, SETD3, SIN3A, SLC25A12, SPTLC2, STAT3, STOM, TARS2, TBK1, TK1, TTC27, TUT1, UBE4B, ZNF148
Column: mmc1.xlsx-Present_in_AF-Gene_Symbol
Caption: Multimedia component 1

Genes (5): CHCHD4, GFER, HCCS, PPIF, TRAP1
Column: mmc6.docx-0-Gene_name
Caption: Multimedia component 6

Genes (12): DNM1L, DNM2, FDX2, ISCA2, OPA1, TIMM10, TIMM13, TIMM8A, TIMM8B, TIMM9, VDAC3, YME1L1
Column: mmc6.docx-1-Gene_Name
Caption: Multimedia component 6

Genes (6): ERO1A, P4HB, PDIA3, TMX1, TXNDC5, VKORC1L1
Column: mmc6.docx-2-Gene_name
Caption: Multimedia component 6

Genes (12): ATP2A2, CAPN2, ERO1A, FADD, GANAB, HSP90AB1, HSPA13, HSPA2, HSPA4, HSPA4L, MANF, UGGT1
Column: mmc6.docx-3-Gene_Name
Caption: Multimedia component 6

Genes (505): A2ML1, AARS1, ACIN1, ACP1, ACTB, ADAR, ADSS2, AGK, AHCY, AHSG, AIMP1, AIP, AK1, AK2, ALB, ALDOA, ALDOC, ANP32A, ANP32B, ANXA1, ANXA11, ANXA2, ANXA4, APOD, ARG1, ATIC, ATP5PD, ATP6V1B2, ATXN2, AZGP1, B2M, BAG2, BANF1, BLMH, BPNT1, BSG, BUB3, BUD31, C3, CACNA2D1, CACYBP, CALR, CAP1, CAPZA1, CASP14, CCDC50, CCN1, CCT3, CCT4, CCT5, CCT6A, CCT7, CD46, CD59, CD81, CDC42, CENPV, CFL1, CFL2, CHCHD1, CHCHD4, CHORDC1, CIAO2B, CISD2, CLIC1, CLIC4, CLTB, CLTC, CNBP, CNN3, CNPY2, CNPY3, COA6, COL3A1, COPG1, COX6B1, CPNE3, CPSF6, CSE1L, CSNK2B, CST1, CSTF2, CTSB, CTSC, CTSD, CUTA, DAG1, DAZAP1, DDX1, DDX17, DDX21, DDX3X, DFFA, DNAJB1, DNAJB11, DNAJC7, DNAJC9, DOHH, DPYSL2, DSC1, DSG1, DSP, DSTN, DUT, DYNLL1, DYNLL2, ECHS1, ECI2, EDIL3, EEF1A1, EEF1A2, EEF1B2, EEF1D, EEF2, EFHD2, EGLN1, EIF1, EIF1AD, EIF2S2, EIF2S3, EIF3G, EIF3I, EIF3J, EIF3K, EIF3L, EIF3M, EIF4B, EIF4H, EIF5, EIF5A, EIF6, ENO3, EPRS1, ERP29, ERP44, ESD, ETFA, EXOSC1, EXOSC6, EZR, F11R, F2, FABP5, FAHD2A, FASN, FBXO2, FEN1, FKBP10, FKBP2, FKBP4, FKBP9, FLNA, FSCN1, FUBP1, FUBP3, G3BP1, G3BP2, GAMT, GAPDH, GC, GCSH, GDI1, GDI2, GFER, GLG1, GLO1, GLOD4, GLRX5, GNB1, GNB2, GNPNAT1, GOT2, GPATCH4, GPHN, GPX4, GRB2, GRHPR, GSR, GSTP1, HADHA, HAPLN1, HARS1, HBB, HDGF, HGF, HINT1, HMBS, HMGB1, HMGB2, HNRNPA0, HNRNPA1, HNRNPA1L2, HNRNPA2B1, HNRNPA3, HNRNPAB, HNRNPD, HNRNPH1, HNRNPK, HNRNPL, HNRNPM, HNRNPR, HNRNPUL2, HSD17B10, HSP90AB1, HSPA4, HSPA4L, HSPA5, HSPA6, HSPA8, HSPA9, HSPD1, HSPH1, IGF2R, IGLL5, IMPDH2, ITGB1, ITPA, JTB, JUP, KLC4, KPLCE, KPRP, KRT1, KRT10, KRT14, KRT16, KRT2, KRT33A, KRT36, KRT39, KRT5, KRT6B, KRT78, KRT85, LDHA, LDHB, LGALS1, LMNA, LMNB1, LRPPRC, LRRC59, LSM2, LSM7, LTA4H, LTF, LYZ, MACROD1, MANF, MAP7D1, MAPRE1, MATR3, MBNL1, MCM4, MDH1, MDH2, MIF, MIX23, MPZL1, MRPL10, MRPL14, MRPL43, MRPL50, MRPL53, MRPS17, MXRA8, MYH9, MYL6, NAMPT, NAP1L1, NASP, NCAM2, NDUFA2, NDUFA8, NDUFAB1, NDUFB10, NDUFB7, NDUFS5, NDUFS6, NDUFV2, NES, NHP2, NIT2, NME1, NOP56, NOSIP, NPC2, NPM1, NPM3, NSA2, NUCLEOLIN, NUDC, NUDCD2, NUP210, NUP50, NUTF2, OLA1, ORM1, P4HB, PA2G4, PABPC3, PABPC4, PAFAH1B3, PAK1, PARK7, PCBP1, PCBP2, PCBP3, PCMT1, PCNA, PCOLCE, PCYT1A, PDE2A, PEBP1, PFDN5, PFN1, PGK1, PHF5A, PHGDH, PIGR, PIH1D1, PIN1, PKM, PKP1, PLIN3, PMVK, POF1B, PPIA, PPIB, PPIF, PPIG, PPIH, PPIL3, PPP1R12A, PPP2CA, PPP2CB, PRDX1, PRDX2, PRDX3, PRDX4, PRDX5, PRDX6, PRKCSH, PRMT1, PRNP, PRPF4, PSAP, PSAT1, PSMA6, PSMB6, PSMC1, PSMC5, PSMC6, PSMD11, PSMD12, PSMD4, PSMD9, PSME1, PSME3, PSME3IP1, PTGES3, PTTG1IP, QPRT, RAB21, RAD23B, RANBP1, RANBP2, RANGAP1, RARS1, RBBP4, RBM39, RBP4, RBX1, REEP5, REXO2, RHOC, RNASEH2A, RNASET2, RNF114, RNF126, RNH1, RPE, RPL10, RPL14, RPL17, RPL18, RPL22, RPL23, RPL24, RPL27A, RPL3, RPL30, RPL32, RPL36, RPL4, RPL7A, RPL8, RPL9, RPLP0, RPLP1, RPP30, RPS11, RPS12, RPS14, RPS15A, RPS2, RPS21, RPS23, RPS27L, RPS28, RPS3A, RPS4X, RPS5, RPS6, RPS8, RPSA, S100A11, S100A14, S100A7, S100A8, SAFB, SAP18, SCARB2, SCRN1, SDF2, SDF2L1, SERPINA12, SERPINB12, SERPINF2, SF3B5, SGTA, SH3GL1, SHMT2, SLC25A5, SNAP23, SNAPIN, SNRNP40, SNRPD2, SNRPD3, SOD1, SOSTDC1, SPAG7, SPRR1B, SRP19, SRPRB, SRRT, SRSF1, SRSF5, SRSF7, SRSF9, SRXN1, ST13, STAU1, STIP1, STOML2, STX7, SUCLG1, SUGT1, TALDO1, TBCC, TCEA1, TCP1, TF, TIMM8A, TMPO, TMX1, TOMM34, TPI1, TPM4, TPP1, TPRKB, TPT1, TRMT10C, TTC1, TUBA4A, TUBB2A, TUBB6, TUFM, TXN, TXNDC5, U2AF2, UBE2I, UBE2L3, UBE2M, UBE2V2, UBL4A, UCHL1, UCK2, UNC119B, UQCRC1, UQCRH, UROD, UROS, VAPB, VASP, VBP1, VCL, VCP, VDAC1, VDAC2, VIM, VKORC1L1, YARS1, YWHAQ, YWHAZ, ZRANB2
Column: mmc3.xlsx-Global_Results-Gene_Symbol
Caption: Multimedia component 3

Genes (100): A2ML1, ADAR, ALDOA, APOD, BLMH, CACYBP, CCN1, CCT4, CD46, CHCHD4, CIAO2B, CLIC1, CLTC, CNPY3, COX6B1, CPNE3, CTSC, CTSD, DAG1, DSC1, DSP, EEF1A1, EEF2, EGLN1, EIF1, EIF5A, FASN, FKBP4, GDI1, GFER, GLG1, GNB2, GRHPR, GSR, HADHA, HGF, HNRNPA2B1, HNRNPH1, HNRNPK, HSPA4L, HSPA8, IGF2R, JTB, KRT2, KRT5, KRT85, LRRC59, LTF, MANF, MAPRE1, MATR3, MIF, MPZL1, MXRA8, NCAM2, NDUFAB1, NES, NPC2, NUP50, P4HB, PABPC3, PCOLCE, PIGR, PKP1, PPIL3, PPP2CB, PRDX2, PRNP, PSAP, PSAT1, PSMD12, PSMD4, RANBP1, RANGAP1, RHOC, RNF126, RPL3, RPL7A, RPS14, RPSA, SCRN1, SERPINB12, SLC25A5, SNRPD2, SOSTDC1, SRPRB, SRRT, STOML2, TCEA1, TCP1, TIMM8A, TPI1, TPT1, TUBB2A, TXNDC5, U2AF2, UCK2, UQCRH, VKORC1L1, YWHAQ
Column: mmc3.xlsx-pvalue_0_05z_1-Gene_Symbol
Caption: Multimedia component 3

Paper: PMC8966199
